Paper: PMC11141007
Gene lists read by software from the paper's tables and supplementary files (Rummagene). Names were converted to human gene symbols, whatever the organism studied; row order is not kept.

Column: 12864_2024_10448_MOESM3_ESM.docx-0-Genes
Genes (25): ADH1C, CCL21, CCL26, CCL3, CCR1, CCRL2, CX3CR1, CXCL10, CXCL11, CXCL12, CXCL13, CXCL6, CXCL8, CXCL9, CYP2A6, FZD4, HSPA1B, IL1R2, IL7R, LIFR, OAS1, PIGR, PTGS1, TNFRSF8, TNFSF8

Column: 12864_2024_10448_MOESM5_ESM.xlsx-CK-vs-VM_filter_annot-Symbol
Genes (2091): A2ML1, A3GALT2, AARD, ABCC8, ABCG2, ABHD12B, ABLIM2, ACAN, ACE, ACHE, ACOX2, ACP7, ACRBP, ACSM5, ACTC1, ACVR2B, ACVRL1, ADAM12, ADAM19, ADAM23, ADAM28, ADAMTS1, ADAMTS12, ADAMTS16, ADAMTS2, ADAMTS8, ADAMTSL1, ADARB1, ADCY4, ADCY5, ADCYAP1R1, ADGB, ADGRA2, ADGRB1, ADGRE1, ADGRE5, ADGRF5, ADGRG6, ADGRG7, ADGRL2, ADGRL4, ADGRV1, ADH1C, ADIRF, ADM, ADM5, ADORA2B, ADRA1A, ADRA1D, ADRA2B, ADRA2C, ADRB1, ADRB2, ADRB3, AEBP1, AFAP1L2, AFF2, AFF3, AGAP1, AGFG2, AGO4, AGR2, AGT, AGTR1, AHCTF1, AHCY, AHNAK, AHRR, AHSG, AICDA, AIF1L, AIFM3, AJAP1, AK5, AK7, AK9, AKAP14, AKR1E2, ALDH18A1, ALDH1A1, ALDH4A1, ALK, ALMS1, AMDHD1, AMIGO1, AMIGO2, AMOTL1, AMOTL2, ANGPT1, ANGPT2, ANGPTL1, ANKRD1, ANKRD29, ANKRD35, ANKRD50, ANKRD55, ANKRD6, ANKRD63, ANKS4B, ANO3, ANO6, ANPEP, AOC1, AOX1, APBB2, APCDD1, APLN, APLNR, APOB, APOBEC4, APOD, APOL2, APRT, AQP3, AQP5, ARAP2, ARAP3, AREG, ARHGAP20, ARHGAP21, ARHGAP23, ARHGAP24, ARHGAP28, ARHGAP29, ARHGAP35, ARHGAP42, ARHGAP44, ARHGAP5, ARHGAP6, ARHGEF10, ARHGEF15, ARHGEF17, ARHGEF26, ARHGEF38, ARHGEF39, ARHGEF5, ARHGEF9, ARL4D, ARL5C, ARMC3, ARMCX4, ARPP21, ARRB1, ARRDC2, ART4, ASAH2, ASB1, ASGR2, ASPNAT, ASRGL1, ASS1, ATF7IP2, ATP10B, ATP12A, ATP13A5, ATP1B1, ATP4A, ATP6V0A4, ATP6V0D2, ATP6V1C2, ATP6V1F, ATRX, AURKA, AURKB, AVPI1, B3GALNT1, B3GALT1, B3GNT4, B4GALNT1, B4GALNT3, BAALC, BAHCC1, BAMBI, BATF3, BAZ2B, BCAM, BCAR3, BCAT1, BCL11A, BCL2L15, BCL6B, BDH1, BDKRB2, BDNF, BEND7, BFSP2, BGN, BHLHE23, BICD1, BIRC5, BLK, BLNK, BLTP1, BMP1, BMP6, BMP7, BMPER, BMPR2, BNIPL, BOLA3, BPI, BPIFA1, BPIFB1, BPIFB2, BSN, BST1, BTBD8, BUB1B, C1QL1, C1QTNF3, C1QTNF6, C1QTNF7, C1S, C2, C3, C3AR1, C4BPA, C5, C6, C7, C9, CA3, CA4, CA5B, CACNA1C, CACNA1D, CACNA1H, CACNB4, CACNG4, CADM3, CALCRL, CAMTA2, CAND2, CAPG, CAPN11, CAPN6, CAPS2, CARD10, CARD14, CASKIN2, CASP8AP2, CASTOR2, CASZ1, CAV1, CAV2, CAVIN1, CAVIN2, CBL, CBLN4, CBS, CBX6, CC2D1B, CCBE1, CCDC102B, CCDC146, CCDC160, CCDC170, CCDC171, CCDC178, CCDC18, CCDC181, CCDC187, CCDC3, CCDC39, CCDC62, CCDC66, CCDC68, CCDC81, CCDC85C, CCL19, CCL2, CCL20, CCL21, CCL26, CCL28, CCL3, CCL7, CCM2L, CCN4, CCN6, CCNA2, CCNB1, CCNB2, CCNE1, CCNF, CCR10, CCR3, CCR9, CD177, CD19, CD1D, CD2, CD300LG, CD5L, CD70, CD79B, CD82, CD83, CDC20, CDC25A, CDC25C, CDC26, CDC42BPA, CDC42BPG, CDC6, CDCA3, CDCA7, CDCA7L, CDCA8, CDH13, CDH17, CDH5, CDH6, CDHR2, CDHR5, CDIP1, CDK1, CDK14, CDKL1, CDKL4, CDKL5, CDON, CDR2, CDRT4, CEACAM16, CEACAM20, CEBPA, CEMIP2, CEND1, CENPA, CENPH, CENPN, CENPP, CENPT, CENPW, CEP112, CEP126, CEP170B, CEP290, CEP350, CEP55, CERKL, CERS3, CES2, CES4A, CFAP100, CFAP161, CFAP210, CFAP221, CFAP251, CFAP43, CFAP47, CFAP54, CFAP57, CFAP58, CFAP77, CFD, CFHR5, CFI, CGN, CHAC1, CHAT, CHD5, CHGA, CHI3L1, CHP2, CHRD, CHRDL1, CHRDL2, CHRM1, CHRNE, CHST1, CHST15, CHSY3, CIT, CITED1, CKAP2, CKMT1A, CKS2, CLCA1, CLCA2, CLDN10, CLDN11, CLDN15, CLDN2, CLDN22, CLDN23, CLDN4, CLDN6, CLEC14A, CLEC19A, CLEC1A, CLEC2D, CLEC4A, CLEC4D, CLEC4E, CLEC4F, CLEC4G, CLEC6A, CLHC1, CLIP1, CLIP2, CLMN, CLOCK, CLVS2, CMC2, CMKLR1, CMKLR2, CNGA3, CNIH3, CNR1, CNTN5, CNTNAP2, COL1A1, COL1A2, COL20A1, COL23A1, COL25A1, COL28A1, COL3A1, COL4A3, COL5A1, COL5A2, COL6A1, COL6A6, COL8A2, COLEC11, COLEC12, CORO2B, CORO6, CP, CPA3, CPAMD8, CPEB1, CPED1, CPLANE2, CPM, CPXM1, CPXM2, CR2, CRABP1, CRABP2, CRAMP1, CREB3L1, CREB3L4, CREB5, CREBL2, CREBRF, CREG2, CRELD2, CRIP2, CRIPTO, CRISPLD1, CRLF1, CRLF2, CSMD1, CSPG4, CST6, CSTB, CTH, CTHRC1, CTIF, CTLA4, CTNND1, CTSC, CTSD, CTSH, CTSL, CTSZ, CTTNBP2, CTXND1, CUEDC1, CUL7, CX3CR1, CXCL11, CXCL12, CXCL13, CXCR5, CXXC4, CYB5A, CYGB, CYP11A1, CYP19A1, CYP24A1, CYP2A6, CYSLTR1, CYTH3, DAAM2, DAB1, DAB2, DACH1, DAGLA, DBNDD1, DBP, DCHS1, DCSTAMP, DCXR, DDIT4L, DDX20, DEFB1, DEFB109B, DENND11, DENND2A, DENND2D, DEPDC1, DEPDC1B, DERL3, DEUP1, DGAT2, DGKB, DGKG, DGKH, DGKI, DIO1, DIO2, DIO3, DIP2C, DIRAS2, DKK2, DLC1, DLEC1, DLGAP5, DLK1, DLL1, DLL4, DMTN, DNAH1, DNAH10, DNAH11, DNAH12, DNAH17, DNAH2, DNAH5, DNAH6, DNAH7, DNAI3, DNAI7, DNAJC12, DNAJC22, DNLZ, DNMT3L, DOC2B, DOCK11, DOCK3, DOCK4, DOCK6, DOCK9, DOK5, DPEP1, DPYD, DPYSL3, DPYSL5, DRAM1, DRC2, DRC3, DRC9, DSC2, DSG1, DTHD1, DTL, DTNA, DTX1, DUSP1, DUSP26, DUSP9, DUT, DVL1, DYNC1I1, DYNC2H1, DYNLT4, EBI3, ECE2, ECEL1, ECM2, ECSCR, ECT2L, EDA, EDN3, EEA1, EFHC2, EFNA2, EFNA4, EFNA5, EFNB2, EFR3B, EGFL6, EGFL7, EGLN3, EHBP1, EHD2, EID1, EID2, ELAPOR1, ELAVL3, ELF3, ELL3, ELN, ELOVL3, EMB, EMCN, EMID1, EMILIN1, EML1, EML5, EML6, EMP2, ENDOU, ENHO, ENKUR, ENPP1, ENPP2, ENPP3, ENTPD3, ENTPD8, EPAS1, EPB41L2, EPB41L5, EPHA4, EPHA5, EPHB1, EPHB2, EPHB6, EPO, EPS8L2, ERBB4, ERC2, EREG, ERG, ERN2, ERVFRD-1, ERVW-1, ESAM, ESR1, ESR2, ESYT3, ETFBKMT, EXO1, EXTL2, EXTL3, EYA2, EYA4, F11, F2RL2, FABP4, FABP7, FADS1, FADS3, FAM107A, FAM110B, FAM111B, FAM124B, FAM135A, FAM162B, FAM167B, FAM169A, FAM177B, FAM180A, FAM180B, FAM217A, FAM219A, FAM221A, FAM221B, FAM227A, FAM234B, FAM3B, FAM3D, FAM53B, FAM78B, FAP, FAT2, FAT3, FAT4, FAXC, FBP2, FBXL3, FBXO30, FCAMR, FCGBP, FCGR1A, FCGR2B, FCN1, FCN3, FCRLA, FCRLB, FERMT2, FGF10, FGF13, FGF14, FGF20, FGF23, FGF9, FGFR4, FHOD3, FIBIN, FIGNL2, FILIP1L, FITM2, FKBP11, FKBP5, FLT4, FLYWCH1, FMN2, FMNL2, FMO1, FMO2, FMO3, FMOD, FNDC1, FOS, FOSB, FOXA3, FOXF1, FOXK1, FOXM1, FOXN3, FOXO4, FOXP2, FRAS1, FRK, FRMD3, FRMD4B, FRMD5, FRMPD1, FRMPD3, FRY, FRYL, FSBP, FSD1, FSD1L, FSD2, FUOM, FZD4, GAB2, GABRA1, GABRA3, GABRB2, GABRP, GABRQ, GADD45A, GAL, GAL3ST4, GALE, GALNT12, GALNT13, GALNT15, GAPDH, GAPT, GARRE1, GAS2L3, GAS6, GATA1, GATA3, GCA, GCGR, GCNT3, GCNT4, GCNT7, GCSAM, GDAP1, GDF10, GDF15, GDF7, GFOD1, GFRA2, GGT5, GHSR, GIPC3, GIPR, GJA5, GJB1, GJB7, GJC1, GJC3, GJD2, GK, GLDN, GLI3, GLIS2, GLS2, GMDS, GNG11, GNG2, GNLY, GOLGA4, GP2, GPAT2, GPBAR1, GPIHBP1, GPLD1, GPNMB, GPR146, GPR15, GPR153, GPR155, GPR173, GPR4, GPR55, GPR75, GPR82, GRAMD1B, GREB1, GRHL1, GRHL3, GRID1, GRIK4, GRIN2B, GRIN3A, GRK5, GRK7, GRM7, GSDMA, GSTA1, GSTM3, GTSE1, GTSF1, GUCA1A, GUCY1A1, GUCY2D, GULP1, GZMK, HABP2, HAL, HAPLN4, HAS3, HCN2, HCRTR1, HDAC11, HDC, HECW2, HEG1, HENMT1, HERC4, HERC6, HEY1, HEY2, HIF3A, HIGD1B, HIVEP2, HJURP, HK2, HLA-A, HLA-DQB1, HMMR, HNF4A, HNMT, HOXA2, HOXA3, HOXA4, HOXD8, HPGD, HPX, HRH4, HS2ST1, HS3ST3A1, HS6ST2, HSD17B13, HSD17B14, HSH2D, HSPA12B, HSPA1A, HSPA6, HTATIP2, HTR1B, HTR1E, HTR7, HTRA1, HTRA4, HUNK, HYCC1, HYDIN, HYKK, ICOS, IDO1, IFI30, IFI44L, IFI6, IFIT3, IFITM5, IFNG, IFT25, IGF1, IGF1R, IGF2BP2, IGF2BP3, IGFALS, IGFBP2, IGSF1, IGSF3, IGSF9, IHH, IL10, IL12A, IL12RB2, IL15RA, IL17F, IL17RB, IL17RD, IL17RE, IL18BP, IL1R2, IL1RN, IL21R, IL33, IL33R, IL6ST, ILDR2, IMPG2, INHBE, INO80D, INPP5A, INSC, INSM1, INSR, INSRR, IP6K1, IQGAP3, IQSEC1, IRF4, IRF7, IRS2, ISG15, ISG20, ISLR2, ITGA1, ITGA4, ITGA8, ITGAE, ITIH2, ITIH5, ITLN1, ITPKA, ITPKB, ITPKC, ITPR1, ITPR2, ITPRID1, IVL, JAM2, JCAD, JCHAIN, JDP2, JMJD1C, JPH1, JUP, KANK3, KAT2B, KAZN, KCNA2, KCNA5, KCNB1, KCNB2, KCNC4, KCND3, KCNE3, KCNE4, KCNG3, KCNH5, KCNJ10, KCNJ11, KCNJ15, KCNJ2, KCNJ3, KCNJ5, KCNK1, KCNK12, KCNK2, KCNK3, KCNK9, KCNN4, KCNQ1, KCNQ4, KCNRG, KCNT1, KCTD17, KCTD19, KCTD2, KDM7A, KDR, KEL, KIAA0232, KIAA0408, KIAA1328, KIAA1549, KIAA1614, KIAA1755, KIAA2012, KIF13A, KIF14, KIF18A, KIF1A, KIF1C, KIF20A, KIF22, KIF27, KIF2C, KIF4A, KIF5A, KIFC1, KIFC3, KIRREL2, KIT, KITLG, KL, KLF11, KLF13, KLF2, KLF4, KLF6, KLF8, KLF9, KLHL3, KLKB1, KMT2A, KMT2C, KMT2D, KPNA5, KREMEN1, KRT17, KRT18, KRT20, KRT23, KRT8, KRT80, KTN1, KY, LAG3, LAMA3, LAMC3, LAMP3, LANCL3, LARP6, LATS1, LATS2, LBP, LCA5, LCA5L, LCN2, LDB2, LDHA, LDLRAD1, LEPR, LGALS1, LGALS12, LGALSL, LGI3, LGMN, LGR4, LHFPL2, LHFPL7, LIF, LIFR, LIMCH1, LIMD1, LIMS2, LINGO1, LINGO2, LIPG, LMCD1, LMO7, LNP1, LONRF3, LOXL2, LPAR5, LPIN1, LPL, LRATD2, LRGUK, LRIG2, LRP2, LRP4, LRRC10B, LRRC2, LRRC3, LRRC31, LRRC36, LRRC38, LRRC43, LRRC66, LRRC74B, LRRC75A, LRRIQ1, LRRN1, LSAMP, LTA4H, LTBP4, LTF, LUM, LY6E, LY6G5B, LYG2, LYPD5, LYST, MAB21L3, MACF1, MAGEE2, MAGI1, MAGI3, MAMDC2, MANEAL, MANF, MAP1LC3C, MAP2, MAP3K19, MAP3K3, MAP3K7CL, MAP3K9, MAP4K2, MAP7D2, MAPK12, MARCKSL1, MARCO, MATCAP2, MATN2, MCAM, MCEMP1, MCF2L, MCTP1, MDGA1, ME3, MED30, MEF2B, MEF2C, MEIS2, MEIS3, MELK, MEP1B, METTL1, MFAP3L, MFAP5, MFNG, MFSD2A, MGAM2, MGAT3, MGAT5B, MICAL2, MIDEAS, MIS18A, MKRN2OS, MKS1, MLF1, MLLT6, MMP1, MMP12, MMP13, MMP16, MMP17, MMP19, MMP2, MMP28, MMP7, MMP9, MMRN1, MMRN2, MND1, MNS1, MOGAT1, MOXD1, MPDZ, MPP3, MPPED2, MPRIP, MREG, MS4A1, MS4A2, MSC, MSH2, MSLN, MSMB, MSRA, MST1, MT-ATP8, MT-ND2, MT-ND3, MTCL2, MTFP1, MTHFD1L, MTSS2, MTURN, MUC1, MUC13, MUC19, MUC20, MUSTN1, MVB12A, MVB12B, MX1, MX2, MXRA5, MYB, MYBL2, MYBPC2, MYBPC3, MYBPH, MYCT1, MYH15, MYL6B, MYLK3, MYO16, MYO1B, MYO9A, MYOZ3, MYRF, MYRFL, MYZAP, MZB1, N4BP3, NACAD, NALCN, NAP1L1, NAPSA, NBEA, NBEAL1, NCF1, NCKAP5, NCMAP, NCR1, NDC80, NDN, NDNF, NDST1, NEB, NEBL, NECAB2, NECAB3, NEDD4, NEDD4L, NEDD9, NEFL, NEFM, NEIL2, NEK10, NEK2, NEK5, NEK6, NETO2, NEXMIF, NF2, NGB, NGEF, NGFR, NHLRC2, NHSL2, NIM1K, NIN, NIPBL, NKAIN3, NKPD1, NLRP2, NOCT, NOG, NOS1, NOTUM, NOVA2, NOX1, NOX5, NPC1, NPHP1, NPHS1, NPM3, NPR1, NPR3, NPTX2, NPTXR, NQO1, NR1H3, NR1H4, NR2C2, NR2F1, NR3C1, NR3C2, NR4A1, NR4A3, NRIP2, NRIP3, NRP1, NRSN2, NSUN7, NT5C, NT5E, NTMT1, NTN1, NUAK1, NUP210L, NUP62CL, NWD2, NXPH1, NXPH2, NYNRIN, OAF, OAS1, OAS2, OBSCN, OCA2, OCM, ODAD4, OGN, OIT3, OLFM1, OLFM2, OLFM4, OLFML2B, OLR1, ORM1, OVGP1, OXT, P2RX1, P2RX7, P2RY12, P2RY14, P2RY6, P4HA3, PACS2, PACSIN3, PADI2, PADI6, PAG1, PAH, PAIP2B, PAK6, PALD1, PALM, PALM3, PAPPA2, PAPSS2, PAQR5, PARD6G, PARM1, PARP3, PARPBP, PARVB, PAX5, PAX8, PCBP3, PCDH1, PCDH15, PCDH17, PCDH18, PCF11, PCLAF, PCM1, PCP4L1, PCYT1B, PDCD1, PDE10A, PDE4C, PDE5A, PDE6A, PDE6G, PDE8B, PDE9A, PDGFC, PDGFD, PDGFRL, PDIA4, PDS5B, PDZD2, PDZD4, PDZK1IP1, PEBP4, PELI3, PENK, PER3, PF4, PGAP4, PGC, PGF, PGLYRP4, PGM5, PGR, PHACTR1, PHACTR2, PHACTR3, PHEX, PHGDH, PHIP, PHLDB2, PHLPP1, PHTF2, PHYHD1, PI15, PID1, PIGR, PIGZ, PIK3C2B, PIK3C2G, PKHD1L1, PKIA, PKMYT1, PLA1A, PLA2G10, PLA2G1B, PLA2G2D, PLA2G4F, PLAC8L1, PLAG1, PLCB2, PLCB4, PLCE1, PLCL1, PLCXD1, PLEK2, PLEKHA4, PLEKHG6, PLEKHH1, PLEKHH2, PLEKHM1, PLK1, PLLP, PLOD2, PLPP3, PLPPR1, PLPPR3, PLS3, PLSCR4, PLTP, PLXNA4, PLXND1, PM20D1, PNP, PNPLA3, PNPLA5, PODN, PODXL, POLD4, PON1, POPDC3, POSTN, POU2AF1, POU2F3, PPFIA1, PPFIBP1, PPIL6, PPL, PPM1F, PPP1R13B, PPP1R14B, PPP1R26, PPP1R36, PPP1R3A, PPP1R9A, PRC1, PRDM6, PRDM8, PRDX6, PREX2, PRG4, PRKAG3, PRKCA, PRKCB, PRKCE, PRKG1, PRKN, PRND, PROC, PROSER3, PRR11, PRRC2B, PRSS12, PRSS23, PRTG, PRX, PSAT1, PSMD10, PSPH, PSTPIP2, PTAFR, PTCHD4, PTDSS2, PTGFR, PTGR1, PTGS1, PTPN14, PTPN21, PTPRB, PTPRD, PTPRN, PTPRO, PTPRR, PTPRU, PTX3, PVALB, PYCR1, RAB11FIP2, RAB17, RAB30, RAB38, RAB3IL1, RAB42, RABGGTB, RACGAP1, RADIL, RAI1, RAI2, RALGAPA1, RAMP2, RAMP3, RAP1GAP2, RAPGEF2, RAPGEF4, RARRES1, RARRES2, RASD1, RASEF, RASGEF1B, RASGRF2, RASIP1, RBBP9, RBL2, RBM48, RBPMS2, RCAN2, RDM1, RDX, RECQL4, RELN, RERG, RERGL, RESF1, REV3L, RFLNB, RFX2, RFX4, RFX6, RGL3, RGMB, RGS12, RGS20, RGS5, RGS6, RGS7BP, RGS8, RHBDL2, RICTOR, RIF1, RIGI, RIIAD1, RIMKLA, RIMKLB, RIMS3, RIPOR1, RMI2, RMND5A, RNASE9, RND1, RNF144A, RNF144B, RNF152, RNF182, RNF212B, ROBO3, ROBO4, ROCK2, ROS1, RPGRIP1L, RPS15A, RPS23, RPS3A, RPS6KA5, RRAD, RRAGD, RRM2, RSAD2, RSPH4A, RSPO2, RSPO3, RTKN2, RTN1, RTN4R, RTN4RL1, RTP4, RUBCNL, RUMY1, RUNX1T1, RUSC2, RXRA, RXRG, RYR2, RYR3, S100A1, S100A2, S100A5, S100A8, S100A9, S100G, S1PR1, S1PR5, SACK1A, SACK1B, SACK1F, SAMD15, SAMD4A, SAP30L, SASH1, SATB1, SATB2, SAXO2, SBF2, SBK1, SBSPON, SCAPER, SCARA5, SCGB1A1, SCHIP1, SCIN, SCN3B, SCN4A, SCN4B, SCN8A, SCRN1, SDC2, SDC3, SDF2L1, SDHAF3, SDSL, SEC14L5, SECISBP2L, SEL1L3, SELENBP1, SEMA3B, SEMA3E, SEMA3F, SEMA4A, SEMA5A, SEMA6C, SEMA6D, SENP7, SERINC2, SERINC4, SERPINA1, SERPINB1, SERPINB5, SERPINB7, SERPINE1, SERPINE3, SERPINF1, SERPINF2, SERPING1, SERPINH1, SERPINI1, SERTM1, SESN1, SETMAR, SFN, SFRP1, SFRP4, SFTA2, SFTPA1, SFTPB, SFTPC, SFTPD, SGCA, SGCG, SGIP1, SGO1, SH2D6, SH2D7, SH3D19, SH3RF2, SH3RF3, SH3TC2, SHANK3, SHE, SHISA3, SHISAL1, SHMT1, SHOX2, SHROOM2, SHROOM4, SIDT1, SIGLEC1, SIGLEC15, SIK1, SIM2, SIPA1L2, SIRT1, SIX1, SKAP2, SLAMF8, SLC13A2, SLC13A3, SLC13A4, SLC13A5, SLC15A1, SLC16A12, SLC16A2, SLC16A3, SLC16A9, SLC17A7, SLC17A9, SLC18A2, SLC19A2, SLC1A1, SLC1A2, SLC1A5, SLC1A7, SLC23A2, SLC24A3, SLC25A15, SLC25A33, SLC26A4, SLC26A8, SLC26A9, SLC27A2, SLC27A4, SLC27A6, SLC28A1, SLC2A1, SLC2A10, SLC35F2, SLC38A11, SLC38A5, SLC38A8, SLC39A4, SLC39A8, SLC40A1, SLC44A2, SLC45A3, SLC4A3, SLC4A5, SLC5A1, SLC5A8, SLC6A12, SLC6A14, SLC6A2, SLC6A4, SLC7A10, SLC7A8, SLC9A2, SLC9C2, SLCO1B3, SLFN11, SLIT3, SLITRK1, SLITRK6, SLPI, SMAD3, SMAD6, SMARCA2, SMG1, SMIM43, SMPDL3A, SMPDL3B, SNCAIP, SNCG, SNN, SNRK, SNTA1, SNX31, SNX33, SOCS1, SOD1, SORBS1, SORBS3, SORCS1, SORCS2, SOS2, SOX13, SOX9, SPAG17, SPAG5, SPARC, SPATA18, SPATS2, SPC24, SPC25, SPDEF, SPEF2, SPHKAP, SPIB, SPIDR, SPINK1, SPINK9, SPOCK1, SPOCK2, SPP1, SPRED3, SPRYD7, SPTA1, SPTBN1, SPTSSA, SRGAP3, SRRM4, SSC5D, SSPN, SSTR1, SSX2IP, ST3GAL2, ST6GAL1, ST6GALNAC5, ST8SIA1, ST8SIA5, STAB1, STAC, STAR, STARD13, STARD9, STC2, STEAP1, STEAP2, STK32A, STK32B, STK33, STMN1, STMN2, STMND1, STON2, STRA6, STRIP2, STXBP5L, STXBP6, SULF1, SULT1E1, SUSD2, SUSD5, SVOPL, SYBU, SYDE2, SYN3, SYNE1, SYNE2, SYNE4, SYNGR3, SYNM, SYNPO, SYT12, SYT13, SYT17, SYT9, SYTL5, TAC1, TACC1, TAFA2, TAFA5, TAL1, TAMALIN, TAOK1, TARS3, TASOR, TBC1D16, TBC1D8, TBX2, TBX3, TBXA2R, TBXAS1, TCF21, TCN1, TDRD6, TEAD1, TECTA, TEF, TEK, TENM3, TENT5B, TET1, TEX26, TF, TFPI, TFR2, TGFB3, TGFBI, TGFBR3, TGM1, TH, THBD, THBS2, THPO, THRA, THSD1, THSD4, THSD7A, TIMCC, TIMD4, TIMP1, TIMP4, TJP1, TLE6, TLN2, TLR7, TM4SF19, TM4SF4, TMC5, TMCC2, TMCC3, TMEFF1, TMEM100, TMEM107, TMEM120A, TMEM132D, TMEM132E, TMEM141, TMEM150A, TMEM150B, TMEM171, TMEM176B, TMEM178A, TMEM200A, TMEM212, TMEM221, TMEM252, TMEM255A, TMEM35B, TMEM37, TMEM45A, TMEM59L, TMEM92, TMEM94, TMEM97, TMIGD2, TMOD1, TMOD2, TMPRSS4, TMTC1, TNFRSF12A, TNFRSF13B, TNFRSF13C, TNFRSF17, TNFRSF18, TNFRSF8, TNFSF10, TNFSF13, TNFSF18, TNFSF4, TNFSF8, TNIP3, TNRC18, TNS1, TNS3, TNS4, TOGARAM2, TOM1L2, TP53BP2, TPI1, TPO, TPPP, TPPP2, TPRG1, TRAIP, TREM1, TREM2, TRIL, TRIM10, TRIM15, TRIM23, TRIM3, TRIM55, TRIM7, TROAP, TRPA1, TRPC3, TRPC6, TRPM2, TRPM4, TRPV6, TSGA10, TSPAN12, TSPAN18, TSPEAR, TTBK2, TTC21A, TTC21B, TTC22, TTC23L, TTC28, TTC34, TTC39A, TTC39C, TTC6, TTK, TTLL8, TTN, TTR, TUB, TUBA3E, TUBB1, TUBB4A, TUT4, TVP23A, TVP23B, TWIST1, TXNIP, TYMS, TYR, TYRO3, UACA, UBA7, UBE2C, UBN2, UBXN10, UCK2, UCP3, UGT1A1, UGT1A6, UHRF1, ULK2, UNC5B, UNC5CL, UNC5D, UNC79, UNKL, UPK1A, UPP1, USHBP1, USP13, USP18, USP24, USP27X, USP31, USP32, USP53, USP54, UTRN, VAMP2, VASH1, VCAN, VEGFA, VEGFD, VGLL1, VMO1, VNN1, VPREB3, VPS13A, VPS13C, VSIG10, VSIG8, VSNL1, VWA3B, VWA5B2, WARS1, WASF2, WASF3, WDPCP, WDR62, WFDC2, WNT2B, WNT3A, WNT7A, WNT9A, WSCD1, WSCD2, WTIP, WWC2, WWC3, XAF1, XDH, XG, XKR5, YPEL1, ZBBX, ZBED1, ZBP1, ZBTB20, ZBTB32, ZBTB46, ZBTB47, ZBTB7C, ZBTB8A, ZC2HC1B, ZCCHC24, ZEB1, ZFP3, ZFP37, ZFP62, ZFYVE9, ZG16, ZG16B, ZHX1, ZHX3, ZNF132, ZNF260, ZNF365, ZNF366, ZNF418, ZNF423, ZNF432, ZNF474, ZNF488, ZNF512B, ZNF521, ZNF532, ZNF583, ZNF593, ZNF638, ZNF662, ZNF671, ZNF696, ZNF70, ZNF704, ZNF770, ZNF772, ZNF879, ZSCAN20
